Paper: PMC8561951
Gene lists read by software from the paper's tables and supplementary files (Rummagene). Names were converted to human gene symbols, whatever the organism studied; row order is not kept.

Column: DataSheet_1.docx-2-Unnamed_0
Caption: collected by aspiration before any treatment and according to international and institutional guidelines. ( **Supplementary Table S1**)  Click here for additional data file
Genes (365): TYMP MT1F AQP9 RPS4Y2 HLA-DRB1 SIRPB2 RPS4Y1 NKD1 EHF LILRB4 PLEKHS1 NLGN4Y MT1G ELF3 ANGPTL1 CX3CL1 CCL5 CHL1 ZDHHC15 HYPK CCN6 PALMD TRIL CNTN2 PKNOX2 PAX9 HEPH HOXA6 ADGRE2 ADGRL3 LONRF3 MLC1 IL18RAP ZBED6 TRPA1 MTUS1 SLC7A2 LRFN5 KDM5D APOBEC3B A3GALT2 SPATA31G1 OAS3 RARB FRAS1 MX2 CD84 MS4A7 TREM2 MMP13 DDX3Y CXCL6 FMO2 MACF1 RTP4 OAS1 PLAAT2 IL32 SLC12A5 ALOX15B SULT1C4 HGF TSPAN8 IFI44L GLDN SLFN12L HOXD1 MAB21L1 ANOS1 HTR1D DNAH3 IL34 CXCL5 CCKAR TMEM233 RASGEF1B RORB PCDHGB2 CXCL10 C1QA BIRC3 XAF1 GPR84 CCL8 CNTN1 RIGI CACNA1H TNFAIP2 MCF2L NKX6-1 GIMAP2 AP1M2 SLPI SSC5D MPEG1 ENPEP PREX2 FREM1 IBSP CHRM5 CAMK1G CD200 COXFA4L3 IL26 DSC2 SLC14A2 CHI3L2 PIK3AP1 MIA SMCO2 SPATA22 BCL2L14 PCDHB3 CCL3 CCR1 IL1B PDK4 POU4F3 SLC34A3 TNFRSF18 CPVL IL1RN HLA-DRB5 CYTL1 FRZB PLSCR1 NLGN4X HYDIN ERVW-1 PDZK1IP1 ETV7 IFIT1B GPR37L1 HOXD11 HELZ2 IL4I1 HLA-DQB1 RSAD2 KRT13 PKIB CH25H IFIH1 ADAM28 FCMR HMCN1 ANGPTL7 PNLIPRP3 ARAP2 TNFSF13B LGALS9 MX1 SDK1 MEGF11 ZIC1 HOXB8 CHRNA1 ELFN2 TENM1 GBP4 GBP2 FAM194C CFB GDF10 TCAF2 PGBD5 OLR1 CXCL8 IDO1 EREG SIM1 COL22A1 GBP5 MMP3 CTSS CLDN1 CETP SOWAHD FMO3 HOXB9 FILIP1 IFIT2 STMN2 BARX1 SERTM2 PCDHB16 CIMAP1B FGF11 CNTNAP2 HERC6 CXCL3 LIPM MMP10 TLR2 SOD2 CYTIP FAT3 CD163 SAMSN1 MMP8 CCL13 SLFN14 IFI27 NFE2L3 HORMAD1 SCN1A C1QC PLP1 TNFAIP6 LBP FGF10 SALL1 KIAA1755 SLC19A3 C3 AKR1B15 RBP1 IFIT3 SPINK2 GYPE IGF1 GBP6 PLA1A LRRC4C CSF2 DCHS2 PDE10A FCGR1A GRIK4 ICAM1 PCDH17 CDHR5 NKAIN3 MMP1 NPY4R IFIT1 MRC1 COL28A1 GFRA3 DSC3 IGFBP1 LPAR4 PDZD2 HLA-DQA1 IFI6 TXLNB UBE2QL1 BPI PALM2AKAP2 RNF224 NOD2 CXCL13 CXCL2 RNASE1 GCH1 SELL SCUBE1 DCLK3 TDRD1 SLC22A3 PILRA LRRD1 STC1 PDE6A SAMHD1 KMO OR52N4 SIGLEC1 TBX1 KLHDC7B STK32A VGF SNAP25 TBX18 MGAT4C BHLHE41 VANGL2 CYBB FAM151A SYCP3 NPY2R AGT ZIC4 HOXD10 ENPP3 EXOC3L4 FGF13 RNF175 SLCO2B1 SCN3A XAGE3 GARNL3 MEFV ICOSLG PCDHA6 GMNC AKAP3 ABI3 CCL2 EPHA7 BTC DDIT4L TAS2R4 GPRASP2 PCDHB2 CCL20 CD80 RNF144A ZFY IFITM1 HSD11B1 EIF1AY HPGD ZSCAN23 CP ACTN2 OASL SCN11A OAS2 CXCL11 UTY PI3 CD38 MAOB ASPA EFHC2 PGR ISG15 ALK CXCL9 PARP14 FER1L6 PLPPR4 PEX5L MT1H CYP7B1 IGF2 BRINP2 CCDC178 EDNRB CMPK2 TNF ADAMDEC1 BST2 GRIP2 PLCH1 ALB CDKL5 PLEKHA6 C7 OR3A1 SFRP2 HERC5 USP9Y MT1M CXCL1 CSF3 ANKRD45 ELOVL7 ABCC9 ADGRG7 VAT1L CCDC144A IL6 RXRG SAMD9
